Paper: PMC5534395
Gene lists read by software from the paper's tables and supplementary files (Rummagene). Names were converted to human gene symbols, whatever the organism studied; row order is not kept.

Column: WJGO-9-268.nxml--Genetic_mutation
Caption: between ICC and ECC, implicating distinct processes of oncogenesis for these tumour subtypes (Table **1**)  Mutation frequency for intrahepatic and extrahepatic cholangiocarcinomaIntrahepatic CCIDH 1/2BAP 1KRASTP53PBRM1ARID1AEGFR amplificationHER2VEGF overexpressionPIK3CABRAFFRGR translocationMCL1 amplificationPTENFBXW7CDK6CDKN2ABRCA 1/2SMAD4mTOR
Genes (15): ARID1A BRAF CDK6 CDKN2A EGFR ERBB2 FBXW7 KRAS MCL1 PBRM1 PIK3CA PTEN SMAD4 TP53 VEGFA
